Paper: PMC6585076
Source: Rummagene, which extracts columns of genes from supplementary tables. Genes are given as human symbols even where the study used another organism, and not in the table's order.

Column: 13148_2019_Article_672.nxml--GeneID2
Caption: (R/Bioconductor). After adjusting for age and false discovery rate (FDR) correction, the analysis revealed **1**  Differentially methylated positions (DMPs) in AD hippocampus measured by 450K Illumina BeadChip arrayNKX3-2APOBZNF319ITGB6GIT1EPHA4HS1BP3PWP1DHCR24HOXA2TMEM184BBMI1ALPPSRP14CDHR5HIST1H3AEZH1GP1BBSIX2SMUG1C1orf204FERD3LP2RX1ARHGEF17CLEC11ADUSP10RYR1AKAP6CHD7HOXC5CCDC167LMX1ARD3MAB21L2CYB5D2SKAP2ZNF131SMG9SCRG1ZNF544FAM161ALOC404266HIST1H2BLTNS1FCHSD2MRFAP1ZNF160GPR84GYPCSCYL1BLKWDFY2PRR5LTSPYL5MYRFLADOEBF2MESDC2HAS2ELMSAN1MSRB3POU2F1GLOD4
Genes (96): ABTB3, ADGRL4, AGAP2, ANKFY1, ATG16L2, ATP2A3, BARHL2, BIN1, CHRNB4, CLEC14A, CLVS1, CMYA5, CNTNAP1, CPQ, DHRS12, DIO3, EIF2AK4, ELOVL2, ERVV-2, EVX1, FAM167A, FHL2, GDF7, GJA3, GPR32, H3C6, H4C1, HAND2, HENMT1, HLX, HMGA2, HOXA1, HOXA2, HOXA3, HOXA4, HOXB6, HOXC4, HTR2A, IFI16, IL16, IMP4, IRS2, IRX3, KCNK9, KCNN4, LDLRAD3, LINGO3, LRBA, LTBP3, MAFF, MAP4K1, MDGA1, MLNR, NPAS3, NSD1, NXN, PARS2, PAX3, PBX1, PCDHA12, PCDHGA4, PDLIM2, PPP2R2A, PTGR2, RAB28, RAB3IP, RANBP17, RBMS1, RELT, RHOB, RUFY4, RYR2, S100P, SCT, SELENOP, SEPTIN5, SIX3, SKOR2, SNTB1, SOX18, SPAG6, SPMIP8, TDRD10, TFAP2E, TNFSF11, TP53I13, TRAF5, TWIST1, VSIG8, XPO1, ZIC1, ZNF184, ZNF274, ZNF365, ZNF385A, ZNF875

Column: 13148_2019_Article_672.nxml--Neurogenesis-related
Genes (61): ADO, AKAP6, ALPP, APOB, ARHGEF17, BLK, BMI1, CCDC167, CDHR5, CHD7, CLEC11A, CYB5D2, DHCR24, DUSP10, EBF2, EPHA4, EZH1, FAM161A, FCHSD2, FERD3L, GIT1, GLOD4, GP1BB, GPR84, GYPC, H2BC13, H3C1, HAS2, HOXA2, HOXC5, HS1BP3, ITGB6, LMX1A, MAB21L2, MESD, MIDEAS, MRFAP1, MSRB3, MYRFL, NKX3-2, P2RX1, POU2F1, PRR5L, PWP1, RD3, RYR1, SCRG1, SCYL1, SIX2, SKAP2, SMG9, SMUG1, SRP14, TMEM184B, TNS1, TSPYL5, WDFY2, ZBTB35, ZNF160, ZNF319, ZNF544
